Source: Rummagene, which extracts columns of genes from supplementary tables. Genes are given as human symbols even where the study used another organism, and not in the table's order.

Genes (8): ATP5PF, F10, F2, F3, F5, F7, F8, F9
Column: pone.0042646.s007.xls-Supplementary_Table_3_txt-Factor
Caption: in the Results section were re-genotyped using an Applied Biosystems TaqMan® SNP Genotyping Assay (**Table S4**)  Association results for all SNPs with P <1×10−5. Factor designations are given in column 1: F1) responses during the 10 mg and 20 mg sessions, with highest scores on the 10 mg session; F2) positive affect at baseline for all three sessions; F3) responses during the 10 mg and 20 mg sessions, with highest scores on the 20 mg session; F4) responses during the 10 mg and 20 mg sessions; F5) negative affect at baseline for all three sessions; F6) blood pressure baseline measurements for all sessions; F7) responses primarily during the placebo session; F8) baseline measurements for the placebo session; F9) baseline measurements for the 10 mg session; F10) baseline measurements for the 20 mg session. P-values and log10BF are shown for SNPs highlighted in the Results section.(XLS)  Click here for additional data file

Paper: PMC3429486
